Paper: PMC4835517
Gene lists read by software from the paper's tables and supplementary files (Rummagene). Names were converted to human gene symbols, whatever the organism studied; row order is not kept.

Column: 11060_2016_2066_MOESM1_ESM.docx-0-Gene
Caption: Supplementary material 1 (DOCX 19 kb)
Genes (6): CDKN2B, EGFR, TERT, RTEL1, TP53, PHLDB1
